Source: Rummagene, which extracts columns of genes from supplementary tables. Genes are given as human symbols even where the study used another organism, and not in the table's order.

Genes (301): ERBB4, WRN, RPTOR, IL7R, MSH6, FANCD2, ABCB11, FANCG, NEIL2, ETV5, SMAD4, DDR2, KDR, CDKN1C, PPARG, TLX3, NSD2, PIK3C2B, CBL, IGF1R, ERBB3, MDM4, SETBP1, NKX2-1, NF2, RHBDF2, MYB, UIMC1, PRDM1, CDH4, SF3B1, NOTCH3, PRF1, COL7A1, NOTCH1, ASXL1, KLF4, SDHAF2, GBA1, RET, BRCA1, FAN1, BLM, ETV6, CDKN2A, BMPR1A, U2AF1, RB1, RBL2, AURKA, GATA6, MPL, SLX4, CARD11, KDM6A, GATA3, KRAS, JAK3, PMS1, DIS3, TET2, PRKDC, KCNQ1, WT1, CUX1, RAD54B, EME1, BCL11B, ARID1B, POLQ, NFKBIA, ERCC4, KAT6A, USP28, H3-3A, AKT1, VEGFA, TOPBP1, MITF, AKT2, TAL2, BCL6, TRAF3, TP53, PTK2B, BCORL1, APC, FANCC, PIK3R1, SLC25A13, XRCC5, MUTYH, DOCK8, MET, PRKN, CTNNA1, MCL1, POLH, PDGFRB, STAT6, FAAP100, FANCF, ITK, FAAP20, DDB2, TSC2, NEIL3, RNF43, CASP8, RAD21, CYLD, ERBB2, CBFA2T3, ERCC3, CIC, HOXB13, PTPN14, PTPN11, FANCA, CHEK1, GPC3, TRAF7, TFE3, FANCE, EGFR, JAK2, TCF7L1, BCL2L12, FGFR1, DMD, BABAM2, KDM5A, GNAS, RBBP8, KDM6B, FANCB, SMARCE1, AXIN2, RAD52, HRAS, NRAS, SMARCA4, ATM, ARHGEF12, RHOT1, KMT2D, ARID1A, TMPRSS2, EZH2, GLI1, AKT3, SETD2, HMBS, EGLN1, RICTOR, XRCC1, XRCC4, CHEK2, MTA1, NOTCH2, USP8, ZNF217, ALK, SS18, FGFR3, LEF1, RASA1, CBLB, PTEN, FGFR2, GALNT12, GLI2, MAP2K1, ID3, ETV1, RINT1, ZNRF3, SDHB, SMC1A, UROD, ARHGAP35, RECQL4, MAP2K2, EWSR1, NBN, NF1, SMARCB1, SDHD, AURKB, SUZ12, POLB, ESR1, ERCC5, CRTC2, ERCC2, PHF6, PDGFRA, TRIM37, CANX, FAH, MYC, TMEM127, FGFR4, CDC73, EXT1, FLT1, XPO1, NFKBIZ, TET1, BCOR, PAX5, RAD51, KIT, BRCA2, TNFAIP3, XPC, GLI3, FLT4, PBRM1, RAF1, MYCN, FKBP9, KLF2, LIG4, NSD1, CIITA, MTOR, RUNX1, CDKN1B, MAP3K1, ZNF708, DIS3L2, ERCC6, SDHC, IKZF1, AXL, NFE2L2, BRIP1, HABP2, PAXIP1, BARD1, CCND3, PPM1D, BRD3, GSTM5, INSRR, NRG1, CD274, GEN1, FAT1, NSD3, RAD50, DICER1, MECOM, CDH1, PMS2, STAG2, FANCM, JAZF1, DNMT3A, EED, PTCH1, CTCF, BRAF, SH2B3, POLD1, ROS1, MYBL1, TCF3, EP300, RHPN2, POLE, MGA, SUFU, PRPF40B, ATR, SDHA, IDH2, CRLF2, CCNE1, ATRX, TSC1, MUS81, FBXW7, AR, TSHR, RIF1, PALB2, TDG, JAK1, KAT6B, HNF1A, MED12, BCL2, OGG1, BABAM1, GATA2, NECTIN4, KMT2A, FLT3, RARA
Column: JEM_20180570_TableS4.xlsx-Sheet_1-Unnamed_9
Caption: Table S4 (Excel file)

Genes (274): RPL26, DMD, PTEN, AXL, CDKN2A, FANCE, SF3B1, REL, NPM1, CIITA, CBLB, MYD88, AURKB, MYCN, BRCA1, SETBP1, SDHAF2, NTRK1, FLT4, MAP3K1, KRAS, RBL2, TERT, CREBBP, GNA11, PSMD13, TCF7L1, GATA4, RAF1, GATA3, BCL2L12, ERCC4, BCORL1, SDHD, PDGFRB, MYCL, NFKBIA, SMAD4, RHPN2, PTK2, MTOR, RARA, PRDM1, NRAS, MAP2K1, SDHC, WRN, CDC73, MITF, KDM6B, AURKA, BRCA2, CD79B, EPHA5, TENT5C, ABL1, FLT1, MSH2, LMO2, CEBPA, PAX5, ZNF217, TSC1, BUB1B, SRSF2, PALB2, ATRX, MCL1, FH, MPL, RUNX1, CD58, FGFR3, NKX2-1, NFKBIZ, FLT3, IKZF1, PDCD1LG2, IDH2, CDKN2C, SYK, PRPF8, JAK3, ALK, MEN1, XPA, CHEK2, GNAS, NOTCH2, ETV4, KIT, KDR, BCL2L1, GLI3, TP53, PIK3R1, CDKN1A, EPHA7, FBXW7, LMO3, AKT3, PIK3C2B, EP300, CBL, PHF6, AKT1, SF1, DNMT3A, ALOX12B, ETV5, PRKCZ, IGF1R, ASXL1, MDM2, BRIP1, CARD11, NTRK2, TCF3, BAP1, CRTC1, CDK1, XPO1, MLH1, ID3, ETV1, MAP2K4, EWSR1, HRAS, SUZ12, CTNNB1, NFE2L2, SMC3, TET2, ESR1, RAD21, MET, ERCC2, PIM1, STAG2, CCND2, BMPR1A, FANCC, CCND1, ARID1A, NF2, KDM6A, SMAD2, CDH1, SMARCA4, PRPF40B, DICER1, MUTYH, ROS1, MECOM, DDB2, SDHB, SMARCB1, MYC, BCL6, ERCC5, JAK2, SBDS, CUX1, CDKN2B, MAPK1, SOX2, SRC, PRKCI, FKBP9, RB1, VHL, BLM, MDM4, CCND3, BRD4, SMO, U2AF1, FGFR2, SUFU, STAG1, SOCS1, STAT6, CRLF2, SMC1A, FLCN, CDK6, GLI2, PTCH1, LMO1, PHOX2B, APC, GPC3, CCNE1, GLI1, NBN, NOTCH1, GATA6, PRKAR1A, ATM, MSH6, BCL2, NTRK3, SH2B3, STK11, IKZF3, ETV6, CDKN1C, PTPN11, AKT2, TNFAIP3, WT1, PMS2, NF1, RET, SOX9, BRAF, PRKDC, EGFR, ERBB3, DIS3, CDKN1B, ARID1B, PDGFRA, FGFR4, PRKN, MYB, CRTC2, CDK5, FANCG, PIK3CA, FGFR1, PMS1, IDH1, SETD2, CDK9, EPHA3, CDK4, ZNF708, DDR2, FAS, BCOR, PRF1, MYBL1, ERBB4, H3-3A, HNF1A, CRKL, ARAF, AR, ARID2, FANCA, FANCF, EXT1, TCF7L2, XPC, FANCD2, STAT3, TSC2, CD274, PNRC1, CYLD, EXT2, KMT2A, PRAME, COP1, CDK2, B2M, ERCC3, EZH2, MEF2B, ZRSR2, GSTM5, ERBB2, GNAQ
Column: JEM_20180570_TableS1.xlsx-Genes_sequenced_in_each_cohort-Genes_whose_protein-coding_exons_were_sequenced_in_each_targeted_exon_sequencing_cohort; JEM_20180570_TableS3.xlsx-Genes_sequenced_in_each_cohort-Supplementary_Table_3_Genes_whose_protein-coding_exons_were_sequenced_in_each_targeted_exon_sequencing_cohort
Caption: Table S1 (Excel file)

Genes (445): RAD51, EGFR, TSC2, KMT2A, TAL1, SRY, SDHD, KCNQ1, SPOP, H3C2, SLX1A, FGFR1, SLX1B, SOCS1, JAK1, CIITA, CRKL, MAP2K2, KMT2D, CHEK1, EPCAM, NECTIN4, BLM, PPP2R1A, H3C3, HRAS, SLC34A2, MYCL, KLF2, RAC1, AXL, GBA1, EZH2, FGFR2, TET2, FBXW7, NPM1, FAT1, PIM1, NTRK3, IL7R, BCL6, TP53, CCNE1, ETV1, RAD51D, SRSF2, SMARCA4, LMO1, FANCG, SUFU, SDHC, POT1, ZRSR2, BRCA2, BRCA1, SMARCE1, NOTCH3, IGF2, RUNX1, PPM1D, NFKBIA, HFE, SMARCB1, RSPO3, CHEK2, FGFR4, CDKN2A, ETV5, XPA, SBDS, MRE11, SMO, STK11, ARAF, SLX4, ERCC6, BCL2, XRCC4, RSPO2, GNAS, DOCK8, ZNF217, KAT6B, ARHGEF12, KDM5C, TAL2, ERCC1, SH2B3, RHBDF2, FAS, POLQ, BRD3, WAS, POLD1, GLI2, ELOC, FUS, PRKCI, GNA11, RAD51C, FLT3, SOX9, SOX2, CDH1, PNKP, EXT2, DIS3L2, NFKBIZ, PIK3R1, RBM10, MPL, APC, GATA2, AKT1, BCOR, XPC, FANCC, CDKN1C, TET1, NFKBIE, TRAF7, ATRX, RBBP8, ERBB3, COL7A1, TMEM127, B2M, EXT1, SETD2, POLE, XRCC2, MYCN, PRSS1, KLF4, CDKN1B, CSF3R, RAD50, GREM1, FANCI, BMPR1A, CD274, MAP2K4, JAK2, ZNRF3, PRF1, ERG, CTNNA1, KDM6B, PTPN11, PTK2B, LIG4, MCL1, RAD21, MAP3K1, MITF, WRN, ERCC4, SLC25A13, RHOA, ELANE, DMC1, FAH, GLI3, STAG2, XRCC3, KDR, CTCF, MBD4, USP8, CBLB, RIF1, MEN1, MTOR, IGF1R, YAP1, ARID2, EME1, ID3, NSD1, FGFR3, PDCD1LG2, EWSR1, PHF6, TLX3, ETV6, NRAS, NTRK1, CCND2, FLCN, CUX1, TNFAIP3, JAK3, NEIL3, ASXL1, RHOH, MCM8, MAFB, GALNT12, FANCL, RPA1, SMC3, HMBS, TCF3, ALK, MAP2K1, XRCC5, FLT4, SS18, DKC1, SOS1, NSD2, SDHB, CDH4, SF3B1, MYC, TSC1, RINT1, STAT3, KIF1B, CTLA4, FANCB, MEF2B, TSHR, DDB1, TFE3, RIT1, EP300, H3-3B, TERT, UROD, XRCC6, RPTOR, FOXL2, TRAF3, QKI, NTRK2, HELQ, MLH3, POLB, AURKB, MED12, CEBPA, PTPN14, FANCF, ARID1A, CDKN2B, CDK4, POLH, ATR, ABCB11, NR0B1, MSH2, FAN1, FLT1, CDKN2C, DNMT3A, CD79B, ETV4, MAX, NEIL2, KEAP1, MECOM, KRAS, BCL2L12, SH2D1A, RNF43, BRAF, MTAP, DDB2, CDC73, VEGFA, ITK, AKT3, CBFA2T3, RAD52, GNAQ, PAX5, ESR1, ENG, NSD3, NRG1, ABRAXAS1, PDGFRB, DDR2, UIMC1, WT1, CASP8, BUB1B, SETBP1, CDK8, BCL11B, STAT6, FANCD2, NKX2-1, CXCR4, CIC, NOTCH2, MDM4, BRIP1, BARD1, AKT2, NF2, LEF1, IDH1, NOTCH1, FANCM, PIK3CA, XRCC1, DIS3, SDHAF2, SDHA, RARA, RET, GATA3, CCND1, EGLN1, BABAM2, CREBBP, CDK6, PMS1, FANCA, PDGFRA, RHEB, USP28, NT5C2, MYB, MUS81, GATA6, MSH6, XPO1, KIT, DAXX, HABP2, PML, ERBB4, CARD11, GEN1, DICER1, FOXA1, ID4, GPC3, PIK3C2B, ERCC3, JAZF1, PRKAR1A, ERCC5, AURKA, MLH1, IKZF1, RAD54B, TOPBP1, KAT6A, KDM6A, SMAD4, CALR, PTCH1, PTCH2, LMO2, HOXB13, BCL2L1, MYBL1, CBL, SERPINA1, CBFB, TP53BP1, REL, EED, U2AF1, HNF1A, PAXIP1, BABAM1, TMPRSS2, RNF8, MUTYH, NF1, MYD88, ERBB2, CDK12, ROS1, NBN, NKX3-1, TDG, AXIN2, NEIL1, MDM2, FANCE, VHL, MET, MAPK1, BRCC3, ACVR1, CDKN1A, BAP1, ATM, CRTC1, MAF, RB1, PPARG, PTEN, CYLD, TENT5C, PRDM1, BRD4, RECQL4, PALB2, TRIM37, GLI1, RELA, MTA1, ARHGAP35, FH, KDM5A, EXO1, AR, RHOT1, RICTOR, KLLN, DCLRE1C, SMAD2, GATA4, PHOX2B, ARID1B, RAF1, CTNNB1, OGG1, PRKDC, PRKN, CRLF2, BCORL1, H3-3A, NTHL1, PBRM1, SUZ12, RUNX1T1, NFE2L2, PMS2, MGA, ERCC2, UBE2T, CCND3, IDH2, ABL1, RASA1, TCF7L2
Column: JEM_20180570_TableS1.xlsx-Genes_sequenced_in_each_cohort-Unnamed_1; JEM_20180570_TableS3.xlsx-Genes_sequenced_in_each_cohort-Unnamed_1
Caption: Table S1 (Excel file)

Paper: PMC6279404
